Paper: PMC7371367
Gene lists read by software from the paper's tables and supplementary files (Rummagene). Names were converted to human gene symbols, whatever the organism studied; row order is not kept.

Column: jitc-2020-000588supp003.xlsx-pDC-Unnamed_0
Genes (614): ABCA2, ABCA7, ABHD15, ACAP1, ACTN4, ADA, ADAM19, ADD3, ADGRG5, AFF3, AGPAT5, AHI1, AKAP9, AKNA, ALG2, ALOX5AP, AMIGO3, AMZ2, ANAPC16, ANKRD10, ANKRD11, ANKRD12, ANKRD36, ANKRD36B, ANKRD36C, ANTXR2, APEX1, APP, AREG, ARGLU1, ARHGAP15, ARHGAP17, ARHGAP24, ARHGAP27, ARHGAP9, ARHGEF7, ARID1B, ARID2, ARID3A, ARID3B, ARL4C, ATF7IP, ATG101, ATOSA, ATP13A2, ATP2A3, ATRX, B4GALT1, BANP, BCL11A, BCL2L11, BCL7A, BIK, BLK, BLNK, BRD2, BTAF1, BTG2, BTLA, C12orf57, C12orf75, C16orf54, CARD11, CAT, CBFA2T3, CBLB, CBX6, CCDC138, CCDC186, CCDC50, CCDC57, CCDC69, CCR7, CCS, CD164, CD2AP, CD320, CD36, CD37, CD38, CD4, CD83, CD99, CDC42SE2, CDCA7L, CDK2AP2, CDKN1A, CDYL, CENPC, CHAF1A, CHD9, CHST12, CIITA, CIRBP, CLASP2, CLIC3, CLK1, CLN8, CNP, CNPY3, COBLL1, COMMD6, CORO1C, CREB3L2, CREM, CRYZ, CSF2RB, CSNK1E, CTBP1, CTC1, CTNS, CTSC, CXCR3, CXCR4, CYB561A3, CYFIP2, CYSLTR1, CYTH4, DAAM1, DAPK2, DCK, DCPS, DDIT4, DDX17, DDX18, DDX24, DDX5, DERL3, DFFA, DHRS7, DHTKD1, DIPK2A, DNAJB9, DNAJC4, DNASE1L3, DPP4, DSN1, DSTN, DUSP5, EDEM1, EEF1B2, EGLN3, EIF1AY, EIF2AK4, EIF4A2, EIF4A3, ELMO2, ELP2, EMB, ENPP2, EOLA1, EOLA2, EPS8L2, ERCC1, ERN1, ERP29, ETV3, EZR, FAABTP, FAM53C, FCHSD2, FCRLA, FIP1L1, FKBP2, FLNB, FMNL3, FNBP4, FOXP1, FUT7, FUZ, FYTTD1, FZD3, GAB1, GAK, GALNT2, GALNT3, GAPT, GAS6, GCC2, GGA2, GMPPB, GNA15, GNB5, GNG7, GNL3, GOLGA8B, GPM6B, GPR183, GPR65, GPX7, GRAMD1B, GRSF1, GTPBP1, GZMB, H1-2, H2AC18, H2AC19, H2AC6, H2BC12, HDAC9, HERPUD1, HHAT, HIGD1A, HINT1, HIVEP1, HNRNPH1, HNRNPUL1, HS3ST3B1, HSH2D, HSP90B1, HSPA5, HVCN1, HYOU1, IDH3A, IDI1, IDS, IFI44L, IFIT2, IFNLR1, IFRD1, IGF2R, IGFBP3, IGFLR1, IKZF1, IL16, IL18R1, IL2RG, IL3RA, IL6ST, ILF2, INPP4A, IRF2BP2, IRF4, IRF7, IRF8, ISG20, ITCH, ITM2C, IVD, JAML, JAZF1, JCHAIN, KAT2B, KCTD5, KDM5A, KDM5D, KDM6B, KLF13, KLHDC4, KLHL6, KPNA2, KPTN, LDHB, LDLRAD4, LETM1, LGMN, LILRA4, LILRB4, LIME1, LPIN1, LPXN, LTB, LUC7L3, LY9, MAD2L2, MAGED1, MALT1, MAP2K6, MAP4K1, MAPK1IP1L, MAPKAPK2, MAST3, MCC, MCOLN2, MDFIC, MDM4, MDN1, MED13L, MEF2C, MEF2D, MIA3, MICAL1, MNAT1, MOB1B, MORF4L2, MPEG1, MRNIP, MSL2, MTMR1, MX1, MYBL2, MYL12A, MZB1, N4BP2, N4BP2L1, NAPA, NAPSA, NBPF10, NCF1, NEK8, NFKBID, NFX1, NGLY1, NIBAN3, NIN, NKG7, NOP58, NOPCHAP1, NOTCH4, NPC1, NPIPB3, NPIPB4, NPIPB5, NPM1, NR3C1, NR4A1, NR4A3, NREP, NRP1, NUCB2, NUP210, OAS1, OCIAD2, ODC1, OFD1, OGT, OPTN, OXR1, P2RX1, P2RY14, P2RY6, PACSIN1, PAFAH2, PAG1, PAIP1, PALD1, PAN3, PAPLN, PARK7, PARP10, PAXX, PCM1, PCNX4, PDCD4, PDE4B, PDIA4, PEBP1, PFKFB2, PHC3, PHEX, PHYKPL, PI4KA, PIK3CD, PIK3CG, PIM2, PIP5K1A, PLAAT3, PLAC8, PLD4, PLEKHG2, PLP2, PMAIP1, PMEPA1, PNISR, PNOC, POLB, POLR2A, POLR3E, PPIB, PPM1K, PPP1R10, PPP1R14B, PPP1R15A, PPP1R16B, PPP1R2, PPP2R5C, PPP6R1, PPT2, PRKCB, PRMT2IP, PRMT7, PRMT9, PRPF40B, PRXL2A, PSD4, PTGDS, PTK7, PTP4A3, PTPRCAP, PTPRE, PTPRS, RAB11FIP1, RAB4B, RABGAP1L, RAC2, RANBP2, RAP1GAP2, RAP1GDS1, RASD1, RASSF2, RBBP4, RBM38, RBM6, RECQL5, RELL1, REPIN1, RFTN1, RGPD5, RGPD6, RGS1, RGS13, RGS2, RHEX, RHOF, RHOH, RIPOR1, RIPOR2, RMC1, RMDN3, RNASE6, RNASEH2B, RNASET2, RNF11, RNF122, RNF126, RNF138, RNF149, RNF5, RPL23A, RPL3, RPL6, RPLP0, RPS12, RPS15A, RPS27, RPS27A, RPS28, RPS3A, RPS4X, RPS5, RPSA, RRBP1, RUBCN, RUBCNL, RUFY4, RUNX2, SAP30BP, SCRN1, SEC11C, SEC16A, SEC61A1, SEC61A2, SEC61B, SEC61G, SEL1L3, SELENOS, SELL, SELPLG, SEMA7A, SEPHS1, SERPINF1, SETBP1, SFT2D2, SGSM3, SH2B3, SH2D3C, SH3KBP1, SIDT1, SIK1, SINHCAF, SIRPB1, SIT1, SIVA1, SLA2, SLAMF7, SLC12A2, SLC15A4, SLC20A1, SLC25A29, SLC25A45, SLC2A1, SLC33A1, SLC35A2, SLC35E1, SLC35E2B, SLC35H1, SLC38A1, SLC44A2, SLC7A5, SLC7A6, SMARCB1, SMC6, SMG1, SMIM14, SMPD3, SND1, SNRPN, SNURF, SOX4, SP110, SPART, SPCS1, SPCS3, SPIB, SPN, SPNS3, SPON2, SRC, SRP14, SRPRA, SRSF3, SRSF6, SRSF7, SSR1, SSR4, ST3GAL2, ST3GAL4, ST6GALNAC4, ST6GALNAC6, STAMBPL1, STAP1, STAT1, STAT2, STAT4, STMN1, STRBP, STT3A, SUB1, SULF2, SUMF2, SUSD1, SVIP, TACC1, TAMALIN, TAP1, TARBP1, TASP1, TATDN3, TBC1D32, TBC1D8, TBL1XR1, TCF4, TCL1A, TENT4A, TEX2, TGFBR1, THEMIS2, TLR7, TLR9, TM9SF2, TMED2, TMED4, TMEM109, TMEM263, TMEM39A, TMEM63A, TMEM8B, TMIGD2, TMX3, TNFRSF17, TNFRSF21, TNFSF9, TNRC6B, TOR3A, TOX2, TP53I11, TP53I13, TPM2, TRA2A, TRAF4, TRAM1, TRIM22, TSPAN13, TSPAN3, TSPYL1, TSPYL2, TTC24, TTC3, TTC39C, TUBG1, TULP4, TUT4, TXN, TXNDC5, UBE2J1, UBL7, UCK2, UGCG, ULK1, USP11, USP24, USP36, UTRN, UVRAG, VEGFB, WDFY2, WDFY4, XBP1, YPEL5, ZBTB33, ZC3HAV1, ZDHHC17, ZDHHC4, ZFAT, ZFP36, ZHX2, ZMYM2, ZNF10, ZNF165, ZNF22, ZNF331, ZNF506, ZNF589, ZNRF2

Column: jitc-2020-000588supp003.xlsx-MoDC-Unnamed_0
Genes (332): ABI3, ACAA1, ACAP1, ACTB, ACTG1, ACTR3, ADA2, ADAM19, ADAM8, ADISSP, AHR, AIF1, ANKRD44, ANXA1, ANXA5, ANXA6, AOAH, APOBR, APOL3, AREG, ARF5, ARF6, ARHGAP45, ARL4C, ARL5B, ASAP1, ASB2, ATG3, ATP1A1, ATP1B1, ATP2B1, AXL, BCL6, BIRC3, BLOC1S6, BTLA, BUD23, C19orf38, C1orf162, CALHM6, CAMK2D, CAP1, CAPN2, CASP1, CASP9, CCND2, CCND3, CCNH, CD1C, CD1D, CD200R1, CD226, CD48, CD5, CD52, CD69, CD72, CD74, CD86, CDC37, CERKL, CFP, CHD1, CHLSN, CHN2, CIB1, CIITA, CKLF, CLEC10A, CLIC2, CLNK, CLNS1A, CMTM6, CNN2, CORO1A, COTL1, CPPED1, CPVL, CRIP1, CSF2RA, CSK, CSRNP1, CST3, CST7, CTSH, CUL1, CXCL16, CYB5R3, CYP2S1, CYRIB, CYTIP, DAPP1, DBNL, DCTPP1, DCXR, DDX3Y, DECR1, DEF6, DENND1B, DOCK10, DOCK5, DUSP1, DUSP2, DUSP4, EDEM1, EEF1B2, EIF3CL, EIF3H, EIF3K, EIF3L, EIF3M, EIF4G3, EIF5A, EIF6, ELMO1, ELOVL5, ENTPD1, EPSTI1, ETFA, ETS2, ETV6, FAM110A, FBL, FES, FGD2, FGL2, FGR, FLNA, FLOT2, FNIP2, FOXN2, G3BP2, GABARAPL2, GBP1, GBP4, GDI2, GIPR, GLIPR2, GPR132, GPR137B, GPR35, GSN, GSTP1, HAPLN3, HAVCR2, HCK, HCLS1, HDAC9, HGSNAT, HLA-DMA, HLA-DMB, HLA-DOA, HLA-DOB, HLA-DPA1, HLA-DPB1, HLA-DQA1, HLA-DQA2, HLA-DQB1, HLA-DQB2, HLA-DRA, HLA-DRB1, HLA-DRB5, HMGN1, HSD17B10, HSPD1, ICAM3, ID2, IDO1, IFI30, IFITM1, IFITM2, IFITM3, IL1R2, IL2RG, INSIG1, IRAG2, ISG20, ITGA4, ITGAX, ITGB2, ITGB7, JAK3, JAML, KCNK6, LAMP3, LCP1, LDHA, LGALS2, LGALS9, LILRA1, LILRA2, LIMD2, LMNA, LSP1, LST1, LY6E, LY75, LY86, LYZ, MAFF, MAP3K13, MAP3K8, MAP4K1, MARCKSL1, MAT2A, MBOAT7, MFNG, MNDA, MOB3A, MRTFA, MSN, MTHFD2, MYADM, MYD88, NAAA, NABP1, NAMPT, NAP1L1, NAV1, NDEL1, NDRG2, NET1, NFE2L2, NFKB1, NFKBID, NME1-NME2, NR4A1, NR4A3, NUBPL, OXSR1, P2RY14, PAK1, PALM2AKAP2, PDLIM1, PHLDA2, PIP4K2A, PLCB2, PLSCR1, PON2, PPA1, PPIF, PPT1, PRCP, PRELID1, PRMT2, PSMB10, PSMB9, PSMD8, PSME2, PTGER4, PTP4A2, RAB24, RAB29, RAB7A, RASSF5, REL, RGS10, RGS18, RHOC, RHOF, RHOG, RILPL2, RIN3, RIPK2, RNH1, RPL36, RPL8, RPS21, RPS4Y1, RUFY3, RUNX3, S100A10, S100B, SAMHD1, SCIMP, SCNM1, SELENOK, SERPINB1, SERPINB9, SIRAL2, SLAMF7, SLC38A1, SLC8A1, SNRPA, SNRPD1, SNX20, SP140, SPECC1, SPINT2, SRSF2, STK17B, STK38L, STK4, STX11, SUB1, SULF2, SUSD3, SYTL1, TAOK3, TAP1, TCTN3, TES, TET2, TIMP1, TLR10, TMEM123, TMEM131L, TMEM273, TMSB4X, TNFAIP2, TNFRSF10B, TOB1, TPI1, TPM3, TRAF3IP3, TRMT6, TSC22D2, TTYH2, TUBA1A, TUBA1B, TYK2, TYMP, UBE2E2, UNC119, UVRAG, VPS35, VRK2, WARS1, XRCC6, ZFP36L1, ZNF516, ZYX

Column: jitc-2020-000588supp003.xlsx-Monocytes-Unnamed_0
Genes (231): ACSL1, ADA2, ADM, AIF1, ALDH1A2, ALOX5, ANPEP, ANXA1, ANXA5, AOAH, APLP2, APOBEC3A, APOBEC3B, AQP9, ARAP1, ARHGAP26, ARRB2, ASAH1, BACH1, BCL2A1, BEST1, BLVRA, BNIP3L, C19orf38, C3AR1, C5AR1, C9orf72, CARD16, CASP1, CASP4, CCL2, CCL3, CCL3L1, CCL3L3, CCL4, CCL4L1, CCR1, CCRL2, CD14, CD163, CD300E, CD36, CD44, CD48, CD63, CD68, CEBPB, CFD, CFP, CLEC12A, CLEC4E, CLEC7A, COTL1, CPVL, CREG1, CSF1R, CSF3R, CTSA, CTSD, CTSL, CTSS, CXCL10, CXCL2, CXCL3, CXCL8, DDX60L, DMXL2, DOCK5, DPYD, DUSP1, DUSP6, EGR1, EMP3, EPSTI1, EREG, ETS2, FCER1G, FCGR1A, FCGR2A, FCGR3A, FCGR3B, FCN1, FGL2, FGR, FLNA, FNDC3B, FPR1, FPR2, FTH1, FTL, FYB1, G0S2, GBP1, GBP2, GBP5, GCH1, GIMAP4, GK, GLUL, GPBAR1, GPCPD1, GRINA, HBEGF, HCK, HIF1A, HK3, HMOX1, HPSE, IER2, IER3, IFI30, IFI6, IFIT3, IFITM3, IFNGR2, IL10, IL1B, IL1RN, IRAK3, ISG15, ITGAX, ITGB2, ITM2B, IVNS1ABP, KYNU, LCP2, LGALS3, LILRA1, LILRA2, LILRA3, LILRA5, LILRA6, LILRB2, LILRB3, LPAR6, LRP1, LST1, LYST, LYZ, MAFB, MARCKS, MCEMP1, MERTK, MGAT1, MMP19, MNDA, MPP1, MS4A7, MSR1, MTSS1, MXD1, MYO1F, MYO1G, NAMPT, NCF2, NFAM1, NFKBIA, NINJ1, NLRP3, NPL, OAS3, OASL, OLR1, P2RX4, PDK4, PELI1, PID1, PILRA, PLAUR, PLD3, PLIN2, PLXDC2, PRAM1, PTAFR, PTGER2, PTK2B, RAB20, RAB24, RCBTB2, RHOB, S100A11, S100A4, S100A8, S100A9, SAMSN1, SAT1, SCIMP, SDCBP, SDS, SERPINA1, SIGLEC1, SIGLEC14, SIRPA, SLA, SLC11A1, SLC15A3, SLC25A37, SLC31A2, SLC43A2, SLC7A7, SOD2, STAB1, TBXAS1, TCIRG1, TCN2, THBS1, TIMP1, TLR2, TMEM176B, TNF, TNFAIP2, TNFAIP3, TNFRSF1A, TNFRSF1B, TNFSF10, TREM1, TSPO, TUT7, TXNIP, TYMP, TYROBP, UBXN11, UPP1, VAMP5, VCAN, VMP1, VSIR, XAF1, ZEB2, ZFP36L1, ZYX

Column: jitc-2020-000588supp004.xlsx-DGE_Monos_Responder_Non_Respond-Unnamed_0
Genes (2461): A2M, AAK1, ABCF1, ABCG1, ABHD12, ABHD3, ABI2, ABL2, ABRACL, ABTB1, ACAA2, ACAP2, ACER3, ACIN1, ACO2, ACOT9, ACOX1, ACP1, ACP2, ACSF3, ACSL1, ACSL3, ACSL5, ACTB, ACTG1, ACTN1, ACTN4, ACTR10, ACTR3, ADAM10, ADAM15, ADAM17, ADAM28, ADAM8, ADAMTSL4, ADAP2, ADCY7, ADD1, ADGRE2, ADM, ADNP, ADRM1, ADSS2, AFF4, AFMID, AFTPH, AGAP3, AGO1, AGO2, AGPAT2, AGTPBP1, AHSA1, AIF1, AK2, AKAP10, AKIRIN2, AKNA, AKR1A1, ALAS1, ALCAM, ALDH16A1, ALDH1A2, ALDH3B1, ALDOA, ALG5, ALG8, ALOX5AP, AMFR, AMPD2, ANAPC11, ANAPC5, ANKFY1, ANKHD1, ANKLE2, ANKRD10, ANKRD11, ANKRD12, ANKRD17, ANKRD22, ANKRD36, ANKRD40, ANKRD44, ANO6, ANTXR2, ANXA1, ANXA11, ANXA2, ANXA4, ANXA5, AOAH, AP1G1, AP1G2, AP2A1, AP2A2, AP2B1, AP2S1, AP3B1, AP3D1, AP3S2, AP5Z1, APBB1IP, APBB3, APEH, APEX1, API5, APOBEC3A, APOBEC3B, APOBEC3C, APOBR, APOL3, APP, AQP9, AQR, ARAP1, AREG, ARF1, ARF3, ARF5, ARFGAP2, ARFGAP3, ARFGEF2, ARGLU1, ARHGAP1, ARHGAP24, ARHGAP26, ARHGAP27, ARHGAP30, ARHGAP4, ARHGAP45, ARHGAP9, ARHGDIA, ARHGEF1, ARHGEF10L, ARHGEF2, ARHGEF7, ARID1A, ARID3A, ARID3B, ARID4A, ARID4B, ARID5B, ARIH1, ARL17A, ARL17B, ARL4C, ARL5B, ARL6IP4, ARLN, ARNT, ARPC1A, ARPC2, ARPC4, ARPC4-TTLL3, ARPIN-AP3S2, ARPP19, ARRB2, ARRDC1, ARSB, ASAP1, ASCC2, ASCC3, ASH1L, ASL, ASPH, ASXL2, ATF2, ATF4, ATF5, ATF6B, ATF7IP, ATG13, ATG16L2, ATG7, ATL3, ATOX1, ATP11A, ATP13A3, ATP1B1, ATP1B3, ATP2A2, ATP5IF1, ATP5MC1, ATP5MC3, ATP5MF, ATP5MK, ATP5PD, ATP5PF, ATP6V0C, ATP6V0E1, ATP6V1B2, ATP6V1C1, ATP6V1D, ATP6V1G1, ATP6V1H, ATP8B4, ATP9B, ATRAID, ATRX, ATXN1, ATXN10, ATXN2, ATXN2L, ATXN7, AUP1, AURKAIP1, AVPI1, AXL, AZI2, AZIN1, B2M, B3GAT3, B3GNT5, BABAM1, BACC1, BACH1, BAG4, BAG6, BANF1, BANP, BAZ1A, BAZ2A, BAZ2B, BBLN, BBX, BCAP31, BCAS2, BCCIP, BCL11A, BCL2A1, BCL2L1, BCL3, BCL6, BCLAF1, BDP1, BECN1, BEST1, BFAR, BHLHE40, BIN2, BIRC3, BIRC6, BLCAP, BLOC1S1, BLOC1S2, BLTP1, BLVRA, BLVRB, BMP2K, BNIP3L, BOD1L1, BOLA2B, BPTF, BRD2, BRD3, BRD4, BRD7, BRI3, BRMS1, BRWD1, BSDC1, BSG, BST1, BST2, BTAF1, BTBD19, BTF3, BTF3L4, BTG1, BTK, BTN3A1, BUB3, BUD31, BZW1, C14orf119, C19orf38, C19orf53, C1QA, C1QB, C1QC, C1orf162, C1orf174, C1orf56, C2orf68, C3AR1, C5AR1, C5orf15, C9orf78, CACYBP, CALCOCO1, CALCOCO2, CALHM6, CALM1, CALM3, CALR, CALU, CAMK1D, CAMK2D, CAMK2G, CAMLG, CAMTA1, CAMTA2, CAPN1, CAPN2, CAPNS1, CAPZA2, CAPZB, CARD19, CARD9, CASC3, CASP2, CASP4, CASP8, CAST, CBFB, CBL, CBX5, CBX6, CCAR1, CCDC12, CCDC124, CCDC144A, CCDC47, CCDC69, CCDC88A, CCDC93, CCL2, CCL3, CCL3L1, CCL3L3, CCL4, CCL4L1, CCL4L2, CCND2, CCND3, CCNI, CCNL2, CCR1, CCR5, CCRL2, CCT5, CCT6A, CD14, CD163, CD1D, CD300A, CD300C, CD300E, CD300LB, CD300LF, CD302, CD33, CD37, CD38, CD4, CD40, CD44, CD46, CD47, CD53, CD58, CD63, CD68, CD69, CD72, CD82, CD93, CD99, CDC26, CDC37, CDC42EP3, CDC42SE1, CDC50A, CDH23, CDK10, CDK11A, CDK16, CDK5RAP3, CDKAL1, CDS2, CDV3, CEBPB, CEBPD, CEBPZ, CELF1, CELF2, CEP170, CEP350, CEPT1, CERKL, CERS2, CERS5, CERT1, CFDP1, CHCHD2, CHCHD3, CHD1, CHD2, CHERP, CHFR, CHMP2B, CHMP4A, CHMP5, CHN2, CHORDC1, CHP1, CHRAC1, CHST15, CHURC1, CIAO2A, CIITA, CIMAP1B, CIRBP, CIRSR, CKLF, CLASP2, CLASRP, CLCN6, CLEC10A, CLEC12A, CLEC2B, CLEC4E, CLEC5A, CLEC7A, CLIC1, CLIC4, CLINT1, CLIP1, CLK3, CLK4, CLMN, CLPTM1, CLTA, CMTM3, CMTR1, CNBP, CNDP2, CNN2, CNOT2, CNOT8, CNOT9, CNPY2, CNTRL, COG5, COMMD1, COMMD9, COPA, COPB1, COPZ1, COQ10B, CORO1B, CORO1C, CORO7, COX17, COX20, COX5A, COX5B, COX6B1, COX7A2, COX7A2L, COX7B, COXFA4, COXFA4L3, CPEB4, CPM, CPNE8, CPPED1, CPSF1, CPSF6, CRBN, CREB1, CREB5, CREBBP, CREBRF, CREG1, CREM, CRIP1, CRKL, CRLF3, CRTC2, CS, CSDE1, CSF2RA, CSF2RB, CSF3R, CSGALNACT2, CSK, CSNK1D, CSNK2A1, CSRNP1, CSTB, CTBP1, CTBP2, CTDSP1, CTDSP2, CTNNB1, CTNNBL1, CTNND1, CTSB, CTSC, CTSD, CTSH, CTSL, CTSS, CUL4A, CUTA, CUX1, CWC15, CX3CR1, CXCL2, CXCL3, CXCL8, CYB561D2, CYB5R3, CYB5R4, CYBB, CYFIP1, CYLD, CYP2S1, CYP51A1, CYSTM1, CYTH4, DAB2, DAGLB, DALRD3, DAPK1, DAPP1, DARS1, DBI, DCAF11, DCAF7, DCAF8, DCP1A, DCP2, DCTD, DCTN1, DCTN3, DCTN4, DCUN1D1, DCXR, DDAH2, DDB1, DDHD1, DDIT3, DDIT4, DDT, DDX17, DDX24, DDX27, DDX39A, DDX3Y, DDX6, DEDD2, DEF6, DEK, DENND1A, DENND3, DENND4A, DENND4B, DENND4C, DERL1, DERL2, DESI1, DEXI, DGKZ, DHPS, DHRS3, DHRS7, DHRSX, DHX15, DHX30, DHX36, DHX8, DIAPH1, DICER1, DIP2B, DIPK2A, DLD, DLGAP4, DMTF1, DMXL1, DMXL2, DNAJA2, DNAJA4, DNAJB12, DNAJB6, DNAJB9, DNAJC13, DNAJC15, DNAJC4, DNAJC7, DNM1L, DNM2, DNPH1, DOCK10, DOCK11, DOCK2, DOCK5, DOCK8, DOK2, DOK3, DOT1L, DPH1, DPM1, DPM2, DPP7, DPP8, DPYD, DRAP1, DST, DUSP10, DUSP22, DUSP23, DUSP6, DYM, DYNC1H1, DYNC1I2, DYNC1LI1, DYNLRB1, EAF1, ECD, ECHDC1, ECHS1, EDEM1, EDEM2, EFR3A, EFTUD2, EGLN2, EGR1, EHD1, EHMT1, EID1, EIF2AK2, EIF2S1, EIF3A, EIF3C, EIF3G, EIF3M, EIF4A2, EIF4B, EIF4E2, EIF4EBP2, EIF4G2, ELF2, ELK3, ELL, ELL2, ELMO1, ELOC, ELOF1, ELOVL5, ELP2, EMB, EMC1, EMC4, EMD, EMILIN2, EML4, EMP1, ENG, ENO1, ENSA, ENTPD1, ENTPD4, ENTPD6, ENY2, EOLA2, EP300, EP400, EPB41L3, EPC1, EPS15, EPS15L1, EPSTI1, ERAP2, ERBIN, EREG, ERICH1, ERLEC1, ERO1A, ERVK3-1, ESYT1, ESYT2, ETF1, ETFB, ETHE1, ETS2, ETV3, ETV5, ETV6, EVI5, EVL, EXOC1, EXOC7, EXOSC10, EYA3, F11R, FABP5, FAM107B, FAM111A, FAM120B, FAM133B, FAM156A, FAM156B, FAM162A, FAM168A, FAM177A1, FAM32A, FAM53B, FAM53C, FAR1, FARSA, FBL, FBP1, FBXL15, FBXL5, FBXO42, FBXO6, FBXO7, FBXW11, FBXW5, FCER1G, FCGR1A, FCGR2A, FCGR2B, FCGR2C, FCGR3B, FCGRT, FCN1, FDPS, FES, FGD3, FGFR1OP2, FGR, FIS1, FKBP15, FKBP1C, FKBP4, FKBP8, FLII, FLNA, FLOT1, FLOT2, FMNL1, FNBP1, FNBP4, FNDC3A, FNIP1, FOXJ3, FOXN3, FOXO3, FOXP1, FPR1, FPR2, FPR3, FRMD4B, FRMD8, FRYL, FTH1, FTL, FUOM, FURIN, FUS, FXR1, FYRD1, G0S2, G6PD, GAB2, GAB3, GABARAPL1, GABBR1, GALC, GALK1, GALNT2, GANAB, GAPDH, GAPVD1, GAS7, GATAD2A, GBP1, GBP2, GBP4, GBP5, GCC2, GCH1, GDE1, GDI1, GET3, GGA1, GGA2, GGA3, GGNBP2, GIGYF1, GIGYF2, GIMAP4, GIMAP6, GIMAP7, GIT2, GK, GLA, GLG1, GLIPR2, GLMP, GLRX, GLS, GLTP, GLUD1, GLUL, GLYR1, GMFB, GMIP, GNA13, GNA15, GNAI2, GNAI3, GNAQ, GNAS, GNB1, GNB4, GNG10, GNG2, GNG5, GNPTAB, GNS, GOLGA4, GOLGA7, GOLGB1, GOLM2, GON4L, GORASP2, GOSR1, GPAT4, GPATCH2L, GPATCH8, GPBP1, GPBP1L1, GPNMB, GPR108, GPR132, GPR137B, GPR65, GPR84, GPS2, GPSM3, GPX1, GPX4, GRIPAP1, GRK2, GRK3, GRN, GRPEL1, GRSF1, GSAP, GSDMD, GSPT1, GSTK1, GSTO1, GSTP1, GTF2I, GTF3A, GTF3C6, GTPBP1, GUK1, GUSB, GYG1, GYPC, H2AC18, H3-3B, HACD4, HADHA, HADHB, HAPSTR1, HAX1, HBEGF, HBP1, HBS1L, HCLS1, HDAC1, HDAC2, HDAC3, HDAC4, HDGF, HDHD5, HDLBP, HEATR5B, HEBP1, HECTD1, HELZ, HERC3, HERPUD2, HEXA, HFE, HGSNAT, HIF1A, HIGD1A, HIGD2A, HIPK1, HK2, HK3, HLA-A, HLA-B, HLA-C, HLA-DMB, HLA-DOA, HLA-DQA1, HLA-DQA2, HLA-DQB2, HLA-DRB5, HLA-G, HMBOX1, HMGA1, HMGN4, HMGXB3, HMOX1, HNMT, HNRNPA1L2, HNRNPA3, HNRNPD, HNRNPF, HNRNPH1, HNRNPH2, HNRNPL, HNRNPUL1, HP1BP3, HRH2, HSBP1, HSD17B4, HSF1, HSP90AA1, HSP90AB1, HSPA5, HSPA8, HSPB1, HSPBAP1, HSPD1, HSPE1, HSPH1, HTT, HUS1, HUWE1, HVCN1, IAH1, IARS1, ICAM1, ICAM2, ICAM3, ID2, IDH1, IDH2, IDH3B, IER3, IER3IP1, IFFO1, IFI16, IFI30, IFI35, IFI44, IFI44L, IFI6, IFIH1, IFIT2, IFIT3, IFITM1, IFITM2, IFITM3, IFNAR1, IFNAR2, IFNGR2, IGBP1, IGF2R, IGSF6, IK, IKBKB, IKZF1, IL10RA, IL10RB, IL13RA1, IL16, IL17RA, IL18, IL18BP, IL1B, IL1RAP, IL1RN, IL3RA, IL4I1, IL6ST, ILF3, ILK, IMMT, IMP3, IMP4, IMPDH1, INO80D, INPP5B, INPP5D, INPPL1, INSIG1, INTS3, IPO7, IQGAP2, IQSEC1, IRAG2, IRAK3, IRAK4, IREB2, IRF1, IRF2BP2, IRF7, IRS2, ISG15, ISG20, ISY1, ITCH, ITFG1, ITGA4, ITGA5, ITGAL, ITGAM, ITGB1, ITGB1BP1, ITPR2, ITPRID2, ITPRIP, ITSN2, IVNS1ABP, JAK1, JAK2, JAK3, JAML, JARID2, JMJD1C, JMJD6, JOSD1, JOSD2, JTB, JUN, JUND, KARS1, KAT6A, KAT7, KCNAB2, KCNN4, KCTD20, KDELR2, KDM3B, KDM4C, KDM5A, KDM5C, KDSR, KHSRP, KIAA0513, KIAA0930, KIAA1191, KIDINS220, KIF13B, KLF3, KLF6, KLHDC3, KLHL6, KMO, KMT2A, KMT2C, KMT2D, KMT2E, KPNA1, KPNA4, KRAS, KTN1, LAMP2, LAP3, LAPTM5, LARP1, LARP4, LAT2, LATS1, LCOR, LDHA, LDHB, LENG8, LGALS2, LGALS3, LGALS3BP, LGALS8, LGMN, LHFPL2, LILRA3, LILRA5, LILRB2, LILRB3, LILRB4, LIMD2, LIMK1, LIPA, LLPH, LMAN2, LMF2, LMNA, LNPEP, LONP2, LPAR6, LPCAT1, LPP, LPXN, LRCH4, LRP1, LRP10, LRPAP1, LRPPRC, LRRC37A2, LRRC59, LRRC8C, LRRFIP2, LRRK2, LSM10, LSM14A, LSM3, LSM4, LTAP1, LTBR, LUC7L, LUC7L3, LUZP1, LY6E, LYPLA1, LYST, LYZ, MACF1, MADD, MAEA, MAF1, MAFB, MAFF, MAGT1, MAML2, MAN2A1, MAN2A2, MAN2B1, MAN2C1, MAP1LC3B, MAP1LC3B2, MAP1S, MAP2K2, MAP2K3, MAP3K1, MAP3K11, MAP3K2, MAP3K3, MAP4, MAP4K1, MAP4K4, MAPK1IP1L, MAPK6, MAPK8IP3, MAPKAPK3, MAPRE1, MAPRE2, MARCO, MARK3, MAST3, MAT2A, MATR3, MAZ, MBD6, MBNL1, MBNL2, MBOAT1, MBOAT7, MBP, MBTPS1, MCEMP1, MCM5, MCTP1, MCUB, MDH1, MDM2, MDM4, ME2, MEA1, MECP2, MED13, MED13L, MED15, MED23, MED29, MED8, MEF2A, MEF2C, MEF2D, MEGF9, MEMO1, MERTK, MESD, METTL21A, METTL23, METTL26, METTL9, MFF, MFSD1, MFSD12, MGLL, MGRN1, MGST3, MIA3, MICAL1, MICAL2, MICOS13, MICU1, MIDEAS, MIDN, MIEN1, MIER1, MIF, MILR1, MINK1, MIS18BP1, MKLN1, MLF2, MLKL, MLXIP, MMP19, MNDA, MOB1A, MOB3A, MON1B, MON2, MORC3, MORF4L2, MOV10, MPEG1, MPG, MPHOSPH6, MPHOSPH8, MPP1, MRC1, MRPL14, MRPL18, MRPL20, MRPL24, MRPL28, MRPL4, MRPL51, MRPL53, MRPL55, MRPS24, MRPS25, MRPS34, MRPS6, MRPS7, MS4A4A, MS4A7, MSL3, MSR1, MT-ATP6, MT-ATP8, MT-CO1, MT-CO2, MT-CO3, MT-CYB, MT-ND1, MT-ND2, MT-ND3, MT-ND4, MT-ND4L, MT-ND5, MT-ND6, MT2A, MTCH1, MTCH2, MTF1, MTF2, MTHFR, MTIF2, MTMR14, MTMR3, MTPAP, MTR, MTSS1, MUS81, MX1, MX2, MXD1, MXD3, MYCBP2, MYDGF, MYH9, MYL12B, MYL6, MYO15B, MYO18A, MYO1E, MYO1F, MYO1G, MYO9B, MYOF, N4BP2L1, N4BP2L2, NAA10, NAA15, NAA25, NAA38, NAAA, NABP1, NADSYN1, NAIP, NAP1L4, NAPA, NAPRT, NARF, NARS1, NASP, NAV1, NBEAL2, NBN, NBPF1, NBPF10, NBPF11, NBPF14, NBPF15, NBPF20, NBPF9, NBR1, NCBP1, NCBP2, NCEH1, NCF4, NCKAP1L, NCOA2, NCOA3, NCOR1, NCOR2, NCSTN, NDRG1, NDST1, NDUFA1, NDUFA2, NDUFAF3, NDUFB6, NDUFC2, NDUFS2, NDUFS3, NDUFS5, NDUFS6, NDUFS7, NDUFS8, NEDD9, NEK6, NEK9, NELFCD, NEMF, NEU1, NFAM1, NFATC1, NFATC2IP, NFE2L1, NFIL3, NFKBIA, NFKBIB, NFKBID, NFX1, NGDN, NGLY1, NGRN, NIBAN1, NICOL1, NIN, NINJ1, NIPSNAP2, NKIRAS2, NKTR, NLRC5, NLRP1, NLRP3, NME7, NMI, NMT1, NOL7, NOMO3, NOP10, NOP58, NOSIP, NOTCH1, NOTCH2, NPC1, NPC2, NPEPPS, NPIPA7, NPIPB11, NPIPB3, NPIPB4, NPIPB5, NPL, NPM1, NQO2, NR3C1, NR4A2, NR4A3, NRAS, NRBP1, NRDC, NRP1, NSA2, NSD1, NSD3, NSF, NSUN2, NSUN4, NT5C, NT5C2, NTMT1, NUB1, NUBP1, NUCKS1, NUDCD2, NUDT16, NUDT19, NUDT21, NUDT3, NUDT5, NUFIP2, NUMA1, NUMB, NUP188, NUP214, NUP58, NUP98, NUTF2, NXF1, OAS1, OAS3, OASL, OAT, OAZ1, OCIAD1, OGA, OGDH, OGFRL1, OGT, OLA1, OLR1, ORMDL1, OSBPL11, OSBPL8, OSCAR, OSER1, OSM, OSTC, OSTF1, OTUD1, OVCA2, P2RX1, P2RX4, P2RX7, P4HA1, P4HB, PA2G4, PABPC1, PABPN1, PACSIN2, PAF1, PAFAH1B1, PAIP2, PAK2, PALM2AKAP2, PAN3, PAPOLA, PAPSS1, PARP4, PARP8, PARP9, PARVB, PARVG, PATL1, PAXX, PBRM1, PCBD1, PCBP1, PCF11, PCGF3, PCGF5, PCIF1, PCM1, PCNX1, PCSK7, PCYT1A, PDCD10, PDCD4, PDCL3, PDE4A, PDE4DIP, PDHB, PDIA3, PDIA4, PDIA6, PDLIM5, PDPK1, PDS5A, PDS5B, PDXK, PEBP1, PEDS1, PELI1, PER1, PET100, PFDN1, PFDN5, PFKP, PFN1, PGAM1, PGD, PGGT1B, PGK1, PHACTR1, PHACTR2, PHACTR4, PHAF1, PHC1, PHC2, PHC3, PHF12, PHF20, PHF21A, PHF3, PHIP, PHKB, PHKG2, PHLDA1, PHYKPL, PI4KB, PIAS1, PICALM, PIEZO1, PIGT, PIH1D1, PIK3CB, PIK3CD, PIK3R5, PILRB, PIM1, PIM2, PIN1, PIP5K1A, PISD, PITPNB, PKN1, PKN2, PLAAT4, PLAC8, PLAU, PLAUR, PLBD2, PLCB2, PLCG2, PLD4, PLEC, PLEK, PLEKHG2, PLEKHJ1, PLEKHM1, PLEKHM2, PLEKHO1, PLIN2, PLIN3, PLOD1, PLTP, PLXDC2, PLXNB2, PML, PMP22, PMPCB, PMVK, PNISR, PNN, PNP, PNPLA2, PNPLA6, PNPLA8, PNRC1, PNRC2, POGK, POGZ, POLDIP2, POLK, POLR1D, POLR2F, POLR2G, POLR2J3, POM121C, POMP, POR, POU2F2, PPA1, PPA2, PPARD, PPCS, PPIA, PPIB, PPID, PPIG, PPIL4, PPIP5K2, PPM1F, PPP1R11, PPP1R12A, PPP1R15B, PPP1R18, PPP1R9B, PPP2R1A, PPP2R2A, PPP2R5C, PPP4R3A, PPP4R3B, PPP6R2, PPP6R3, PQBP1, PRAM1, PRCC, PRDM1, PRDM2, PRDX1, PRDX3, PREX1, PRKAA1, PRKACA, PRKAG2, PRKCD, PRKCSH, PRKDC, PRMT2IP, PRMT9, PRPF3, PRPF38B, PRPF40A, PRPF40B, PRPF6, PRPF8, PRPS2, PRR4, PRRC2A, PRRC2C, PRXL2C, PSAP, PSIP1, PSMA2, PSMA4, PSMA5, PSMA6, PSMB1, PSMB4, PSMB5, PSMB8, PSMC1, PSMC4, PSMD14, PSMD3, PSMD4, PSMD6, PSMD9, PSME2, PSME3, PSME3IP1, PSME4, PSMF1, PSMG2, PSPC1, PSTPIP2, PTAFR, PTBP1, PTBP3, PTEN, PTGER4, PTGES3, PTGS1, PTGS2, PTK2B, PTOV1, PTP4A1, PTP4A2, PTPA, PTPMT1, PTPN12, PTPN18, PTPRC, PTPRE, PTPRJ, PUM1, PUM2, PWP1, PXN, PYGB, PYGL, QRICH1, R3HDM2, R3HDM4, RAB10, RAB11A, RAB11B, RAB11FIP1, RAB18, RAB1A, RAB21, RAB24, RAB29, RAB31, RAB34, RAB3GAP1, RAB5IF, RAB6A, RAB8A, RAB8B, RAB9A, RABEP1, RABGAP1L, RABGEF1, RAD21, RAD23A, RAD54L2, RALA, RALB, RALGDS, RAN, RAP1A, RAP1B, RAP1GDS1, RAP2C, RAPGEF1, RARA, RASA4, RASGEF1B, RASSF1, RASSF2, RASSF3, RASSF4, RASSF5, RB1, RBBP4, RBBP6, RBCK1, RBIS, RBM12, RBM14, RBM17, RBM19, RBM22, RBM23, RBM25, RBM26, RBM33, RBM34, RBM39, RBM5, RBM6, RBM7, RBMS1, RBMX, RBX1, RC3H1, RCC2, RCOR1, RCSD1, RDH11, RECQL, REEP3, REEP4, REEP5, REL, RELA, RELB, RELCH, RELT, RESF1, RETREG2, REV3L, RGCC, RGL1, RGPD6, RGS1, RHEB, RHOA, RHOB, RHOC, RHOF, RHOT2, RIC8A, RIF1, RIGI, RIN2, RIOK3, RIPK2, RIPOR1, RIPOR2, RLF, RLIM, RMC1, RMND5A, RNASEH2C, RNASEK, RNASET2, RNF10, RNF122, RNF13, RNF138, RNF141, RNF166, RNF168, RNF19B, RNF2, RNF213, RNF216, RNF24, RNF4, RNF40, RNF44, RNF5, RNF7, RNPC3, RNPEP, RNPEPL1, RNPS1, RO60, ROCK1, RP2, RPAIN, RPL23, RPL26, RPL27A, RPL30, RPL31, RPL34, RPL36, RPL38, RPL39, RPL7L1, RPLP2, RPN1, RPN2, RPS15, RPS17, RPS18, RPS25, RPS29, RPS6KA1, RPS6KC1, RPS7, RRAGC, RREB1, RRP12, RSF1, RSL1D1, RSRC1, RSRP1, RSU1, RTCB, RTF2, RTN3, RUNX1, RUNX3, S100A10, S100A11, S100A8, SAE1, SAFB, SAFB2, SAMD9L, SAMHD1, SAMSN1, SAP18, SARNP, SASH3, SBDS, SBF2, SBNO1, SCAF11, SCAF4, SCAMP3, SCIMP, SCLT1, SCO2, SCPEP1, SCYL2, SDC4, SDCBP, SDF2, SDF2L1, SDHA, SDHC, SDR39U1, SDS, SEC11C, SEC13, SEC14L1, SEC16A, SEC22B, SEC23B, SEC24B, SEC24C, SEC31A, SEC61G, SEC62, SEC63, SECISBP2, SECISBP2L, SECTM1, SEH1L, SEL1L, SELENOS, SELL, SEMA4A, SEMA4D, SENP6, SERBP1, SERPINA1, SERPINB6, SERPING1, SERTAD2, SETD2, SETD3, SETD5, SETDB2, SETX, SF1, SF3A3, SF3B1, SF3B2, SF3B4, SFPQ, SFSWAP, SGMS1, SGPL1, SGSH, SGTA, SH2B3, SH2D3C, SH3BGRL3, SH3BP2, SH3BP5, SH3KBP1, SH3TC1, SHC1, SHKBP1, SHOC2, SHTN1, SIGIRR, SIGLEC1, SIGLEC7, SIK1, SIN3A, SIPA1L1, SIRPA, SIRPB1, SIRPB2, SIRT2, SKAP2, SKIL, SKP1, SLAMF7, SLAMF8, SLC11A1, SLC11A2, SLC15A3, SLC1A3, SLC1A5, SLC20A1, SLC23A2, SLC25A11, SLC25A13, SLC25A19, SLC25A24, SLC25A32, SLC25A36, SLC2A3, SLC2A6, SLC30A7, SLC31A2, SLC35B1, SLC35F5, SLC38A2, SLC39A1, SLC39A8, SLC43A2, SLC4A2, SLC4A7, SLC50A1, SLC6A6, SLC75A1, SLC8A1, SLC8B1, SLC9A8, SLCO2B1, SLCO3A1, SLFN11, SLIRP, SLTM, SLX1A, SLX1B, SMAD2, SMAP2, SMARCA4, SMARCA5, SMARCB1, SMARCC2, SMC3, SMC5, SMCHD1, SMCO4, SMDT1, SMG1, SMG7, SMIM26, SMIM29, SMNDC1, SMU1, SNAP29, SNAPIN, SND1, SNRNP200, SNRPA, SNRPA1, SNRPB, SNRPD2, SNRPE, SNRPF, SNX10, SNX14, SNX19, SNX2, SNX20, SNX27, SNX29, SNX3, SNX30, SNX8, SOAT1, SOCS3, SOD2, SON, SORL1, SOX4, SP1, SP100, SP3, SPAG7, SPAG9, SPATA13, SPCS1, SPCS2, SPCS3, SPDYE1, SPDYE2, SPDYE6, SPECC1, SPEN, SPG11, SPG7, SPI1, SPIDR, SPN, SPSB3, SPTLC2, SPTY2D1, SQOR, SRA1, SRC, SRCAP, SREBF2, SREK1, SRGAP2, SRGN, SRP14, SRP19, SRP54, SRPRA, SRRM1, SRRM2, SRRT, SRSF10, SRSF11, SRSF2, SRSF4, SRSF6, SRSF7, SRSF9, SSH2, SSNA1, SSR1, SSR2, SSR3, SSR4, SSU72, ST3GAL5, ST3GAL6, ST6GAL1, ST8SIA4, STARD3, STARD3NL, STAT1, STAT5A, STAU1, STING1, STIP1, STK10, STK17B, STK38, STK38L, STK4, STMP1, STOM, STOML2, STX10, STX12, STX16, STX4, STYX, SUGP2, SULF2, SULT1A1, SULT1A3, SULT1A4, SUMF2, SUN2, SUPT16H, SUPT5H, SUSD6, SYAP1, SYNC, SYPL1, SYVN1, SZRD1, SZT2, TACC1, TADA3, TAF10, TAF1D, TAF7, TAGLN2, TANGO2, TAOK1, TAP2, TARDBP, TASL, TBC1D1, TBC1D17, TBC1D2, TBC1D22A, TBC1D2B, TBC1D8, TBC1D9B, TBCA, TBL1XR1, TCEA1, TCERG1, TCF12, TCF25, TCF7L2, TCN2, TCOF1, TCP1, TENT2, TEP1, TES, TET2, TEX264, TFEC, TFRC, TGFBI, TGFBR2, TGIF1, TGM2, TGOLN2, THAP2, THOC2, THOC7, THRAP3, TIA1, TIAM1, TICAM1, TIMM10B, TIMM17B, TIMP1, TIMP2, TINF2, TIPARP, TIPE2, TK2, TKT, TLE4, TLN1, TLR1, TLR4, TM2D1, TM9SF3, TM9SF4, TMBIM1, TMBIM4, TMBIM6, TMC6, TMED10, TMED3, TMED4, TMED5, TMED7, TMED9, TMEM107, TMEM120A, TMEM127, TMEM131L, TMEM140, TMEM14B, TMEM154, TMEM167A, TMEM175, TMEM176A, TMEM183A, TMEM208, TMEM219, TMEM33, TMEM39A, TMEM50A, TMEM50B, TMEM52B, TMEM59, TMEM9B, TMF1, TMPO, TMT1A, TMUB2, TMX1, TMX2, TMX3, TNF, TNFAIP2, TNFAIP3, TNFAIP8, TNFRSF10B, TNFSF10, TNKS2, TNRC6A, TNRC6B, TNS1, TNS3, TOB1, TOP1, TOP2B, TOR1A, TOR1AIP1, TOR3A, TP53, TPCN1, TPCN2, TPD52L2, TPI1, TPMT, TPR, TPST2, TRA2A, TRABD, TRADD, TRAF1, TRAF3IP3, TRAF7, TRAFD1, TRAK1, TRAM1, TRAPPC11, TRAPPC5, TRAPPC9, TREM1, TRIB1, TRIM13, TRIM14, TRIM25, TRIM26, TRIM27, TRIM38, TRIO, TRIP12, TRIR, TRMT1, TRPC4AP, TRPM2, TRPM7, TRPS1, TRPV2, TSC22D2, TSC22D3, TSNAX, TSPAN3, TTC1, TTC17, TTC19, TTC3, TTC7A, TTL, TTLL3, TTYH3, TUBA1B, TUBA1C, TUBB, TUBB6, TUBGCP2, TUBGCP3, TXN, TXN2, TXNDC17, TXNRD1, TYK2, U2AF1L4, U2AF2, U2SURP, UBA6, UBA7, UBAP1, UBB, UBC, UBE2D2, UBE2F, UBE2G2, UBE2I, UBE2J1, UBE2L3, UBE2L5, UBE2L6, UBE2N, UBE2R2, UBE2V1, UBE2Z, UBE3A, UBQLN1, UBR2, UBR4, UBXN1, UBXN11, UCHL3, UCP2, UFC1, UGCG, UGGT1, UGP2, UNC13D, UPK3BL1, UPP1, UQCR11, UQCRFS1, USB1, USF2, USP15, USP16, USP3, USP33, USP34, USP39, USP7, USP8, USP9X, UTP18, UTRN, UVRAG, VAMP3, VAMP5, VAMP8, VASH1, VASP, VAT1, VAV1, VCL, VDAC1, VDAC3, VEZF1, VIM, VMA22, VPS13B, VPS13C, VPS13D, VPS29, VPS37A, VPS4B, VPS53, VPS8, VSIG4, VSIR, VTA1, VTI1A, WAC, WARS1, WAS, WASF2, WASHC2C, WASHC4, WBP11, WBP2, WDFY1, WDFY2, WDR26, WDR43, WDR70, WDR74, WIPF1, WIPI2, WNK1, WSB2, WWP2, WWTR1, XAF1, XBP1, XIAP, XPO1, XPO6, XYLT1, YARS1, YBX1, YEATS2, YIPF1, YIPF5, YLPM1, YME1L1, YPEL5, YTHDC1, YTHDF2, YTHDF3, YWHAB, YWHAE, YWHAG, YWHAH, YWHAQ, ZBTB1, ZBTB43, ZC3H13, ZC3H4, ZC3H7A, ZDHHC20, ZFAND2A, ZFC3H1, ZFP36L1, ZFR, ZFX, ZFYVE16, ZFYVE26, ZMIZ1, ZMIZ2, ZMYM2, ZMYND8, ZNF106, ZNF207, ZNF292, ZNF333, ZNF384, ZNF410, ZNF451, ZNF460, ZNF516, ZNF562, ZNF592, ZNF622, ZNF655, ZNF706, ZNF710, ZNFX1, ZNG1E, ZNG1F, ZRANB2, ZSWIM8, ZZEF1
